Paper: PMC11450821
Gene lists read by software from the paper's tables and supplementary files (Rummagene). Names were converted to human gene symbols, whatever the organism studied; row order is not kept.

Column: jf4c05469_si_001.pdf-1-C1
Genes (7): C3 C4A C7 C9 C6 C2 C12orf57

Column: jf4c05469_si_001.pdf-2-C10
Genes (6): C12orf57 C6 C4A C9 C7 C5

Column: jf4c05469_si_001.pdf-2-C11
Genes (7): C5 C3 C12orf57 C9 C6 C4A C2
